Paper: PMC5867416 (part 1 of 3)
Source: Rummagene, which extracts columns of genes from supplementary tables. Genes are given as human symbols even where the study used another organism, and not in the table's order.

Column: annrheumdis-2017-212603supp002.xlsx-DiscoveryOAvsNonOADiffExp-gene_name
Genes (2363): A2M, AACS, AARD, AATF, ABCA1, ABCA10, ABCA6, ABCA8, ABCC1, ABCC3, ABCG4, ABHD14B, ABHD2, ABHD4, ABO, ABTB1, ABTB3, ACACA, ACADL, ACBD7, ACKR2, ACLY, ACP3, ACSL5, ACSM3, ACSS1, ACSS3, ACTG1, ADAM11, ADAM15, ADAM32, ADAMTS15, ADAMTS2, ADAMTS3, ADAMTS4, ADAMTS6, ADAMTSL4, ADAT1, ADCK2, ADGRA3, ADGRD1, ADGRG2, ADGRG6, ADGRL1, ADH1C, ADH4, ADH5, ADHFE1, ADIG, ADISSP, ADM, ADM2, ADO, ADORA2A, ADORA2B, ADPRM, ADRA2A, ADRB3, ADTRP, AGBL2, AGMAT, AGPAT2, AGPAT4, AGT, AGTR2, AHCY, AHI1, AIM2, AIP, AJAP1, AJUBA, AK4, AKAP1, AKAP12, AKT3, ALDH18A1, ALDH1L1, ALDH2, ALDH3A1, ALDH4A1, ALKAL2, ALKBH7, ALOX12, ALPK2, ALPK3, ALPL, ALX4, AMBN, AMDHD1, AMDHD2, AMIGO2, AMN, AMOTL1, AMT, AMTN, ANGPTL1, ANGPTL2, ANGPTL4, ANGPTL5, ANGPTL6, ANGPTL7, ANK2, ANKH, ANO1, ANOS1, ANP32B, ANTXRL, ANXA2R, ANXA8, ANXA8L1, AOC2, APCDD1, APLP1, APOBEC3A, APOBEC3B, APOBEC3G, APOC2, APOD, APOLD1, APRT, AQP1, AQP3, AQP5, AQP6, AQP9, ARFGEF3, ARHGAP19, ARHGAP20, ARHGAP25, ARHGAP27, ARHGAP28, ARHGAP39, ARHGAP4, ARHGAP45, ARHGEF37, ARID5A, ARID5B, ARK2C, ARL10, ARL4C, ARL6, ARMC3, ARRB2, ARRDC2, ARRDC3, ARSB, ARSF, ARSJ, ARSL, ASB13, ASB18, ASCL1, ASF1B, ASIC1, ASIC2, ASIC4, ASIP, ASPA, ASPN, ASS1, ASTE1, ATCAY, ATF3, ATG9B, ATOH8, ATP10A, ATP1B1, ATP1B2, ATP2A3, ATP2B4, ATP5MC2, ATP5MG, ATP6V0A4, ATP6V1B2, ATP6V1G2, ATRN, ATRNL1, AURKB, AVIL, AXIN2, AZGP1, B2M, B3GALT1, B3GAT2, B4GALNT3, B4GALT6, BAALC, BACC1, BACE2, BAIAP2L2, BAMBI, BATF, BAZ1A, BBS12, BCAT2, BCL2A1, BCL2L11, BCL2L12, BCL3, BCL6, BCO2, BCR, BDH1, BEND7, BEST1, BEX1, BEX2, BFSP1, BFSP2, BGLAP, BGN, BHLHE40, BICDL2, BLK, BLVRB, BMAL1, BMP3, BMP6, BMP8B, BNC2, BORCS8-MEF2B, BPI, BPNT2, BRI3, BST1, BTBD16, BTC, BTF3, BTG2, BZW2, C10orf105, C11orf24, C11orf52, C12orf57, C12orf60, C14orf93, C15orf62, C19orf38, C1GALT1C1, C1QTNF12, C1QTNF2, C1QTNF3, C1orf115, C1orf167, C1orf74, C1orf87, C2, C2CD4B, C2orf72, C3, C3orf52, C3orf70, C4A, C8B, C8orf82, C9orf152, C9orf72, CA12, CA5B, CA9, CACNA1D, CACNA1E, CACNA1H, CACNA1I, CACNA2D1, CACNB2, CADM3, CALB1, CALCA, CAMK2B, CAMLG, CAP2, CAPN6, CASP1, CASP10, CASP12, CASP4, CASZ1, CATSPER3, CATSPERT, CBLN4, CBX5, CCBE1, CCDC116, CCDC136, CCDC154, CCDC169, CCDC17, CCDC180, CCDC3, CCDC7, CCDC71L, CCDC80, CCDC85A, CCDC9, CCHCR1, CCKAR, CCL18, CCL2, CCL20, CCN5, CCN6, CCNB1, CCNB1IP1, CCNB3, CCND3, CCNG1, CCNG2, CCNI, CCPG1, CCR10, CCR7, CCRL2, CD109, CD14, CD163, CD1D, CD24, CD300E, CD4, CD40, CD48, CD52, CD55, CD68, CD79B, CDC20, CDC25A, CDC42BPG, CDC42EP1, CDC42EP4, CDC50A, CDCA5, CDCA7L, CDCA8, CDH10, CDH19, CDHR1, CDHR4, CDK2AP1, CDK2AP2, CDKN1A, CDKN1B, CDKN2A, CDON, CDS1, CDT1, CDX1, CEACAM1, CEACAM4, CEBPB, CEBPD, CELF6, CELSR1, CELSR3, CEMIP2, CENPH, CENPI, CENPM, CENPN, CENPW, CEP19, CEP72, CERS1, CES4A, CFAP46, CFAP90, CFAP96, CFB, CFI, CFP, CGREF1, CHAC2, CHAD, CHADL, CHAF1A, CHAF1B, CHCHD5, CHD1L, CHD5, CHD9, CHI3L1, CHLSN, CHPF2, CHRM4, CHST10, CHST2, CHST3, CHST4, CHST6, CHST7, CIDEC, CIITA, CILK1, CILP, CILP2, CIMIP2B, CIMIP2C, CISH, CITED2, CITED4, CIZ1, CKS2, CLASP2, CLCN5, CLCNKA, CLCNKB, CLDN5, CLDND2, CLEC10A, CLEC18B, CLEC3A, CLEC3B, CLIC1, CLP1, CLTA, CMTM8, CMTR2, CNGB1, CNMD, CNN2, CNNM1, CNTN1, CNTN2, CNTN4, CNTN6, CNTNAP2, COCH, COL10A1, COL11A1, COL11A2, COL13A1, COL15A1, COL16A1, COL23A1, COL25A1, COL26A1, COL2A1, COL3A1, COL5A1, COL5A2, COL6A6, COL7A1, COL9A1, COL9A2, COL9A3, COLGALT2, COMP, COPG2, CORO1A, CORO6, COX4I1, COX5B, COX7A2L, COX7C, CPA6, CPLANE2, CPNE4, CPNE6, CPO, CPQ, CPT1C, CPXM1, CR1, CRACD, CRACDL, CRB2, CREB3L1, CREB3L2, CRHR1, CRIP1, CRIPTO, CRLF1, CRPPA, CRTAC1, CRY1, CSDC2, CSF3R, CSGALNACT1, CSKMT, CSMD1, CSMD2, CSN1S1, CSNK2A2, CSPG5, CSRNP1, CST7, CTHRC1, CTNNA2, CTNNA3, CTNND2, CTSB, CTSF, CTSL, CTXN1, CXADR, CXCL14, CXCL2, CXCL3, CXCL8, CXCR5, CYB5R4, CYP21A2, CYP26A1, CYP27B1, CYP27C1, CYP2A6, CYP2C8, CYP2D6, CYP39A1, CYP3A5, CYP4B1, CYP4F11, CYP51A1, CYSLTR1, CYTH2, DACH1, DACT2, DAPK2, DAZL, DBNDD1, DBP, DCAF12L2, DCC, DCHS1, DCHS2, DCXR, DDAH1, DDIT3, DDIT4, DDIT4L, DDN, DDT, DDX39B, DDX54, DEF6, DEPP1, DES, DGKK, DHRS11, DHRS2, DHRS9, DHRSX, DHX16, DIO2, DIO3, DIRAS3, DKK1, DKK2, DKK3, DLGAP2, DLGAP3, DLL3, DLX5, DLX6, DMAC2L, DMBT1, DMP1, DMRTA1, DNAH12, DNAH9, DNAI7, DNAJC10, DNAJC22, DNAJC28, DNER, DNM1, DOC2B, DOCK7, DOCK8, DOCK9, DOK1, DPF1, DPT, DRC1, DRC5, DRP2, DSCAML1, DSE, DSEL, DSN1, DST, DTNBP1, DUOX2, DUSP14, DUSP15, DUSP19, DUSP2, DUSP23, DUSP5, DYNLT2, DYSF, DZIP1L, E2F1, EBF1, EBP, EBPL, ECI1, ECM2, ECRG4, ECSIT, EDA, EDEM3, EDIL3, EDN2, EEF1A1, EEF1B2, EEF1D, EEF1G, EEF2, EEIG2, EEPD1, EFHC2, EFNA1, EFNB2, EFNB3, EFR3B, EGF, EGR3, EHD3, EHF, EHMT2, EIF1, EIF3C, EIF3CL, EIF3D, EIF3F, EIF3G, EIF3H, EIF3I, EIF3K, EIF3M, EIF4A1, EIF4B, EIF4EBP1, EIF4EBP2, EIF4EBP3, ELF3, ELL2, ELOVL3, ELOVL4, ELOVL7, EMILIN2, EMILIN3, EML1, ENC1, ENDOU, ENKUR, ENOX1, ENPP2, ENTPD7, EPDR1, EPHA2, EPHA7, EPHB3, EPO, EPYC, ERBB4, ERICH1, ERICH3, ERMP1, ERP27, ERRFI1, ERVMER34-1, ERVW-1, ESR2, ESRP2, ETHE1, ETNPPL, ETV7, EVA1C, EVI2A, EVX1, EXO1, EXTL1, EXTL2, EZH1, F13A1, F2, F5, FABP4, FADS2, FAIM2, FAM107B, FAM133A, FAM162A, FAM169A, FAM171A1, FAM174B, FAM180B, FAM221B, FAM234B, FAM3B, FAM43B, FAM86B1, FANCE, FANCI, FAP, FAT1, FAT2, FAU, FAXDC2, FBL, FBLN1, FBLN5, FBLN7, FBXL15, FBXO32, FBXO43, FCGBP, FCGR2A, FCGR3B, FCMR, FCN1, FCN2, FCN3, FCRL6, FDCSP, FDXR, FGF1, FGF11, FGF14, FGF18, FGF2, FGF22, FGFBP2, FGFR1, FGFR3, FGGY, FGL1, FHIP2A, FHL1, FIBCD1, FIBIN, FKBP14, FLOT2, FLRT1, FLT1, FLT4, FMC1-LUC7L2, FMO1, FMO2, FMOD, FN1, FNBP1, FNDC1, FNDC10, FOLR1, FOSB, FOSL1, FOSL2, FOXA2, FOXA3, FOXB1, FOXF1, FOXI2, FOXL1, FOXN3, FOXO3, FPGS, FPR1, FPR2, FREM1, FRK, FRMPD3, FRMPD4, FSIP2, FST, FSTL3, FTCDNL1, FTL, FUT4, FXYD2, FXYD6, FXYD7, FZD1, FZD10, FZD5, FZD7, FZD8, G0S2, GAB2, GABARAP, GABBR1, GABRA4, GABRE, GABRG3, GADD45A, GADD45B, GADD45G, GAL3ST1, GALNT14, GALNT15, GALNT16, GALNT17, GALNT18, GALNT9, GAS1, GASK1A, GATA6, GATAD2B, GBE1, GBGT1, GBP1, GBP2, GBP5, GCDH, GCGR, GCH1, GCHFR, GCNA, GCNT1, GCOM1, GDF1, GDF10, GDF15, GDF5, GFER, GFPT2, GFRA2, GH1, GINS2, GINS3, GIPC2, GJA3, GJA5, GJB2, GK5, GKAP1, GLB1L3, GLCE, GLDN, GLI3, GLRB, GLRX, GLS, GLT1D1, GLT8D2, GLUL, GMFG, GNA14, GNG2, GNL1, GNMT, GOLGA7B, GOLGA8A, GOLGA8J, GOLM2, GOLT1A, GPHA2, GPM6B, GPR155, GPR156, GPR162, GPR179, GPR180, GPR19, GPR3, GPR39, GPR68, GPRIN1, GPSM2, GPT2, GPX2, GPX3, GPX4, GRAMD2A, GRAP, GREM1, GREM2, GRIA2, GRIA3, GRIK1, GRIK3, GRIK4, GRIN2A, GRIN2C, GRIN2D, GRIP2, GRM6, GRM7, GSG1L, GTPBP6, GTSE1, GUCY1A1, GUSB, GYG2, GYPC, GYPE, H1-10, H1-2, H1-4, H2AC15, H2AC19, H2AJ, H2BC12L, H2BC21, H3-3B, H3C10, H4C11, H4C14, HAGHL, HAP1, HAPLN1, HARBI1, HAS2, HBEGF, HBZ, HCAR1, HCRTR2, HCST, HDAC7, HDAC9, HDX, HERC5, HESX1, HEY1, HGFAC, HHAT, HHIP, HHIPL1, HHIPL2, HHLA2, HIF3A, HILPDA, HINT1, HIVEP1, HK1, HK2, HLA-B, HLA-DMA, HLA-DOA, HLA-DQA1, HLA-F, HLF, HLX, HMGA1, HMGB2, HMOX1, HNF1A, HOMER1, HOMER2, HOOK2, HOXA13, HOXB2, HOXD11, HOXD13, HPN, HRH2, HS1BP3, HS6ST3, HSCB, HSD11B1, HSD17B11, HSD17B14, HSF1, HSPB6, HSPE1-MOB4, HTN1, HTR2B, HTRA1, HTRA3, HUS1B, HYCC2, HYDIN, IARS1, IBSP, IBTK, ICAM1, ICAM4, IDUA, IER3, IFIT1, IFITM10, IFITM2, IFITM3, IFNE, IGBP1, IGF2, IGFBP1, IGFBP5, IGFBP6, IGFBP7, IGFLR1, IGIP, IGLON5, IGSF3, IGSF9B, IHH, IKBIP, IL10, IL12RB2, IL15RA, IL17B, IL18BP, IL20RB, IL27RA, IL31RA, IL33R, IL6, IL6R, IMPA2, IMPDH2, IMPG2, INAFM1, INCA1, ING1, INHBA, INHBB, INMT, INPP5F, INS-IGF2, INSC, INSIG2, INTS6L, IPPK, IQCJ-SCHIP1, IQSEC1, IQSEC3, IRF1, IRF2BP2, IRF2BPL, IRF4, IRF5, IRF8, IRS2, ISG20, ISLR2, ISM1, ISM2, ITFG1, ITGB4, ITGB6, ITGBL1, ITIH5, ITIH6, ITM2A, ITM2B, ITM2C, ITPKC, ITPR2, ITPRID1, ITPRIP, ITSN1, IZUMO4, JADE1, JAK3, JAKMIP2, JAML, JUN, JUP, KANK3, KBTBD6, KBTBD7, KCNA1, KCNA2, KCNAB2, KCNC3, KCND3, KCNE1, KCNE5, KCNG2, KCNH2, KCNH3, KCNK15, KCNK3, KCNMB4, KCNN3, KCNN4, KCNQ3, KCNQ5, KCNS1, KCTD4, KDELR3, KDM7A, KIAA0513, KIAA1549, KIAA1549L, KIAA1755, KIAA2012, KIF11, KIF13B, KIF1A, KIF21B, KIF26A, KIF2C, KIF5A, KIF5C, KIFBP, KIFC1, KIRREL2, KIT, KL, KLC3, KLF10, KLF11, KLF15, KLF5, KLF7, KLF9, KLHL10, KLHL15, KLHL29, KLHL3, KLK1, KLK10, KLRD1, KRT19, L1TD1, LAMC2, LAMC3, LAYN, LBP, LCLAT1, LCN2, LCTL, LDHC, LDHD, LDLRAD2, LDLRAD4, LENG8, LETM2, LETMD1, LFNG, LGALS12, LGALS4, LGI1, LGR4, LGR5, LGR6, LHFPL2, LHFPL6, LHPP, LIAS, LIF, LIG1, LILRA5, LIMS3, LIN7A, LIPG, LIPJ, LIX1, LMBRD2, LMCD1, LMNB1, LMNB2, LMNTD2, LMO1, LMTK1, LMTK3, LMX1B, LNP1, LONRF3, LOXL2, LOXL3, LOXL4, LPAR4, LPCAT2, LRFN4, LRG1, LRIT3, LRP12, LRP2BP, LRP4, LRRC2, LRRC24, LRRC25, LRRC36, LRRC3C, LRRC43, LRRC66, LRRC70, LRRC8D, LRRN1, LRRN2, LRRN3, LRRTM2, LSAMP, LSMEM1, LSP1, LTB4R, LTB4R2, LTBP1, LTF, LUM, LVRN, LY6D, LYL1, LYRM1, M1AP, MAB21L2, MACROD1, MAD2L1, MAD2L2, MADCAM1, MAFF, MAGED1, MAGED4B, MAK, MALL, MAMDC2, MAML3, MAN1C1, MAOA, MAP3K12, MAP3K21, MAP3K8, MAP4K4, MAP6D1, MAP9, MAPK11, MAPK12, MAPK13, MAPK15, MARCHF3, MARCKSL1, MARS2, MATCAP1, MATN2, MATN3, MATN4, MBOAT1, MBOAT7, MBP, MCF2L2, MCM5, MCM7, MCOLN2, MCOLN3, MCRIP1, MCTS2, MDC1, MDFI, MDFIC, MDGA1, MDH1B, MDK, MED12L, MED16, MED23, MEDAG, MEGF10, MEI4, MEIOC, MELTF, MEPE, MERTK, METRNL, METTL27, MFAP2, MFAP3L, MGARP, MGAT3, MGMT, MGP, MGST1, MGST2, MIA, MICALL2, MICB, MIDN, MINPP1, MIS18A, MKNK2, MLH3, MLIP, MLLT11, MLXIPL, MMP1, MMP10, MMP14, MMP16, MMP17, MMP2, MMP23B, MMP25, MMP3, MMP7, MNS1, MOB3B, MORN1, MPL, MPND, MPST, MPZ, MPZL2, MPZL3, MRAP2, MRC2, MRGPRF, MROH6, MROH8, MRPL21, MRPL41, MRPL53, MRPL54, MRPS24, MSRB1, MSTN, MT-ND6, MT1A, MT1E, MT1F, MT1G, MT1H, MT1M, MT1X, MT2A, MTCL3, MTFP1, MTHFD2, MTTP, MUC12, MUSTN1, MX1, MXD3, MXI1, MXRA5, MYADM, MYBL2, MYBPH, MYC, MYCBP, MYL10, MYL11, MYL5, MYLK4, MYO16, MYO3A, MYO7A, MYOC, MYORG, MYOT, MYRFL, MYZAP, MZT2A, MZT2B, N4BP2L1, NAALADL2, NABP1, NACA, NAMPT, NANOS1, NAPEPLD, NAPRT, NAT2, NBEA, NCAM1, NCKAP1L, NCOA7, NDNF, NDP, NECAB3, NECTIN4, NEFH, NELL1, NELL2, NET1, NEURL2, NEURL3, NFASC, NFAT5, NFATC1, NFATC2, NFE2L3, NFIL3, NFKBIA, NFKBIL1, NGEF, NGF, NHEJ1, NHERF2, NHLRC1, NHLRC3, NHSL1, NICN1, NIM1K, NINJ2, NIPAL4, NKD1, NKTR, NKX3-2, NLGN3, NLGN4X, NLRP1, NME1-NME2, NME5, NMNAT3, NMT1, NMUR1, NNMT, NOA1, NOD2, NOG, NOMO1, NOP53, NOPCHAP1, NOTCH1, NOTUM, NOX4, NPAS2, NPC2, NPHS2, NPL, NPM1, NPTX1, NPY1R, NPY2R, NR1D1, NR1D2, NR4A1, NR4A3, NRCAM, NRG2, NRGN, NRIP2, NRK, NRN1L, NRXN1, NRXN2, NRXN3, NSA2, NSG2, NSMCE2, NT5C, NTHL1, NUAK2, NUCB2, NUDT1, NUDT14, NUDT18, NUDT2, NUDT7, NUP210, NUPR1, NUSAP1, NXPE4, NXPH1, NXPH4, NYNRIN, OAF, OAT, OCM, ODAM, ODC1, OGN, OLFM1, OMD, OPRL1, OR2A7, OR51E2, OSM, OXA1L, OXGR1, P2RX1, P2RX5, P2RY14, P2RY6, P3H2, P3H3, P3H4, P4HA1, P4HA2, P4HA3, PABPC1, PABPC3, PABPC4, PAEP, PAFAH2, PAIP2B, PALMD, PAM, PANO1, PANX2, PAOX, PAPSS1, PAPSS2, PAQR3, PAQR4, PAQR9, PARN, PARP15, PARS2, PARVB, PAWR, PAX1, PBX2, PCBD1, PCBP3, PCDH11X, PCDH12, PCDH17, PCDHAC1, PCDHB15, PCLAF, PCOLCE, PCSK1, PCSK1N, PCSK2, PDE1B, PDE2A, PDE4B, PDE4C, PDGFC, PDGFRB, PDIA5, PDK1, PDK3, PDK4, PDLIM3, PDZD4, PDZK1, PDZK1IP1, PDZRN4, PEBP4, PEG3, PENK, PER1, PER2, PER3, PERM1, PFDN5, PFKFB4, PFKP, PGBD1, PGF, PGK1, PGLS, PGPEP1, PHB2, PHC2, PHF1, PHKG1, PHLDB3, PHOSPHO1, PHTF2, PID1, PIERCE2, PIGA, PIGW, PIGZ, PIK3CD, PIK3R6, PILRA, PIM1, PIM3, PINX1, PITX1, PITX3, PKD2L1, PKHD1L1, PKM, PLA2G10, PLA2G2A, PLA2G2C, PLA2G4A, PLA2G7, PLAAT3, PLAAT4, PLAAT5, PLAC1, PLBD1, PLCD3, PLCH1, PLCH2, PLCL2, PLCXD3, PLD6, PLEKHA1, PLEKHA6, PLEKHB1, PLEKHF1, PLEKHM1, PLEKHO1, PLEKHS1, PLIN1, PLIN2, PLIN4, PLIN5, PLK3, PLOD1, PLOD2, PLPP4, PMEL, PMM1, PNCK, PNMA8A, PNPLA2, PNPLA7, PNRC1, POC1A, PODN, PODNL1, PODXL2, POFUT4, POGLUT1, POGLUT2, POLR1E, POPDC1, POPDC2, POU5F1, POU5F1B, POU5F2, PPARG, PPEF2, PPFIA4, PPIC, PPL, PPM1L, PPP1R14C, PPP1R15A, PPP1R17, PPP1R36, PPP1R9A, PPP2R3B, PPP3CA, PQBP1, PRAG1, PRAMEF14, PRC1, PRDM16, PRDX4, PREX1, PRF1, PRIMA1, PRKAR2B, PRKCA, PRKCZ, PRKD1, PRKG1, PRLR, PROX1, PROX2, PRPH2, PRR13, PRR16, PRR33, PRR5-ARHGAP8, PRRC2A, PRRG1, PRSS35, PRSS54, PSCA, PSMB8, PSMB9, PSORS1C1, PSTPIP1, PTCH2, PTGER3, PTGES, PTK2B, PTK6, PTN, PTP4A3, PTPN3, PTPN5, PTPRCAP, PTPRN, PTPRZ1, PTRH1, PTTG1, PTX3, PWWP3B, PXMP2, PXYLP1, PYDC1, PYGO1, PYY, R3HDML, RAB11FIP4, RAB15, RAB37, RAB38, RAB39B, RAB3IP, RAB40A, RAB4A, RACGAP1, RACK1, RAD18, RAD51AP2, RALGAPA2, RALGPS1, RAMP3, RANBP3L, RANBP6, RAP1GAP, RAPGEF3, RAPGEF4, RAPH1, RARB, RASGRP1, RASL11B, RASSF5, RBAK-RBAKDN, RBM3, RBP5, RBP7, RCAN1, RCC1, RCN2, RCOR2, RCSD1, RECQL4, REEP1, RELB, RELN, REM2, RFC2, RFC5, RFLNA, RFX3, RGPD8, RGS10, RGS11, RGS13, RGS20, RGS6, RGS7BP, RGS9, RGS9BP, RHOB, RHOBTB3, RHOJ, RIMKLA, RIMS1, RIMS2, RIPK4, RIPOR2, RIPOR3, RIPPLY2, RLBP1, RMND1, RNASEH2A, RND1, RNF125, RNF144B, RNF157, RNF180, RNF19A, RNF39, ROBO2, RORC, RPL10, RPL10A, RPL11, RPL12, RPL13, RPL13A, RPL14, RPL15, RPL17, RPL18, RPL18A, RPL19, RPL21, RPL22, RPL22L1, RPL23, RPL23A, RPL24, RPL26, RPL27, RPL27A, RPL28, RPL29, RPL3, RPL30, RPL31, RPL32, RPL34, RPL35, RPL35A, RPL36, RPL36A, RPL36A-HNRNPH2, RPL36AL, RPL37, RPL37A, RPL38, RPL39, RPL4, RPL41, RPL5, RPL6, RPL7, RPL7A, RPL8, RPLP0, RPLP1, RPLP2, RPS10, RPS11, RPS12, RPS13, RPS14, RPS15, RPS15A, RPS16, RPS17, RPS18, RPS19, RPS2, RPS20, RPS21, RPS23, RPS24, RPS25, RPS26, RPS27, RPS27A, RPS28, RPS29, RPS3, RPS3A, RPS5, RPS6, RPS6KA6, RPS7, RPS8, RPS9, RPSA, RPSA2, RPTN, RPUSD4, RRAGD, RRAS, RSL1D1, RSL24D1, RTKN, RTL3, RTN2, RUMY1, RYR1, S100A14, S100A16, S100A3, S100A4, S100A9, S100P, SACM1L, SAE1, SAMD11, SAMD12, SAMD4A, SAMD4B, SAP25, SAT2, SBSN, SBSPON, SCD, SCG5, SCIMP, SCML2, SCML4, SCN1A, SCN1B, SCN2B, SCNN1A, SCRG1, SCUBE2, SCUBE3, SDC1, SDC4, SDCBP2, SDK2, SDR42E2, SEMA3A, SEMA3D, SEMA3E, SEMA6D, SEPTIN1, SEPTIN11, SERPINA1, SERPINA2, SERPINA5, SERPINI1, SERPINI2, SERTAD1, SERTAD4, SESN1, SEZ6L, SF3A2, SFT2D2, SGCA, SGCG, SGF29, SGIP1, SGK1, SGPP2, SGTA, SH2B2, SH2D1A, SH2D5, SH3BP5, SH3BP5L, SH3GL3, SH3RF2, SHB, SHC4, SHCBP1, SHF, SHISA2, SHISA3, SHISA9, SHISAL2B, SIGLEC7, SIM2, SIRT4, SIRT7, SIX3, SKIL, SLC10A6, SLC11A1, SLC14A2, SLC15A2, SLC15A3, SLC16A1, SLC16A10, SLC16A3, SLC19A2, SLC1A4, SLC20A1, SLC22A11, SLC22A16, SLC22A17, SLC22A23, SLC25A25, SLC25A29, SLC25A37, SLC25A53, SLC25A6, SLC26A2, SLC27A2, SLC28A1, SLC29A1, SLC2A12, SLC2A3, SLC2A5, SLC2A9, SLC30A2, SLC30A7, SLC35B2, SLC35B4, SLC35D1, SLC35D2, SLC35G2, SLC37A1, SLC39A11, SLC39A8, SLC3A2, SLC41A2, SLC43A1, SLC43A2, SLC4A11, SLC6A12, SLC6A15, SLC6A16, SLC6A20, SLC6A4, SLC6A9, SLC7A8, SLC7A9, SLC8A3, SLCO2A1, SLFN5, SLIT1, SLITRK3, SLITRK6, SLN, SLPI, SMARCAD1, SMDT1, SMIM1, SMIM26, SMIM29, SMIM3, SMIM5, SMOC1, SMOC2, SMOX, SMPD3, SNAP91, SNAPC2, SNN, SNORC, SNPH, SNRPA, SNRPD2, SNURF, SNX22, SOAT2, SOCS1, SOD2, SORCS2, SOST, SOX11, SOX13, SOX5, SOX8, SP110, SP7, SPAG17, SPAG5, SPAG6, SPARC, SPATA2, SPATA31H1, SPC24, SPDEF, SPHK1, SPINT1, SPINT2, SPOCD1, SPOCK1, SPON1, SPSB2, SPSB3, SPSB4, SPTB, SPTSSB, SQLE, SQOR, SQSTM1, SRCIN1, SRPX2, SSBP1, SSBP3, SSC5D, SSH3, SSPN, SSTR2, SSX2IP, ST20-MTHFS, ST3GAL5, ST6GALNAC5, ST8SIA6, STAC2, STAMBPL1, STAP2, STARD8, STC1, STC2, STEAP2, STEAP3, STEAP4, STK26, STK32A, STK32C, STK38L, STS, STX3, STXBP2, SULF1, SULF2, SULT1C2, SUN2, SUPT20HL1, SUSD2, SUSD4, SYCP2, SYF2, SYN2, SYNDIG1L, SYNE2, SYNE3, SYNGAP1, SYNGR2, SYNGR3, SYPL2, SYS1, SYT12, SYT13, SYT17, SYT4, SYT6, SYT8, SYTL3, SYTL4, TAC1, TACR2, TACSTD2, TAF10, TAF1A, TAF4, TAFA1, TAFA3, TAFA4, TANC2, TAP1, TAP2, TARBP1, TBC1D10A, TBC1D2, TBC1D24, TBC1D2B, TBKBP1, TCAF2, TCEAL5, TCF7, TCP11, TENM2, TENT5A, TET1, TEX38, TF, TFAP2C, TFCP2L1, TFPI, TFR2, TFRC, TGFA, TGFB3, TGFBI, TGFBR1, TGFBR3L, TGM1, THADA, THBS1, THBS3, THBS4, THG1L, THRA, THSD1, THSD4, TIAM1, TIAM2, TICAM2, TICRR, TIMP4, TIPARP, TK1, TKT, TLCD3A, TLCD4-RWDD3, TLR4, TLR6, TM7SF2, TM7SF3, TMC2, TMEM120A, TMEM131L, TMEM132B, TMEM132E, TMEM140, TMEM141, TMEM151A, TMEM151B, TMEM160, TMEM169, TMEM171, TMEM176A, TMEM176B, TMEM18, TMEM181, TMEM200B, TMEM238, TMEM253, TMEM255A, TMEM256, TMEM26, TMEM273, TMEM31, TMEM45A, TMEM59L, TMEM63C, TMEM64, TMEM74, TMEM87B, TMEM92, TMEM97, TMOD1, TMPRSS4, TMSB10, TMT1B, TNC, TNFAIP2, TNFAIP3, TNFAIP6, TNFRSF11B, TNFRSF12A, TNFRSF1B, TNFRSF6B, TNFRSF8, TNFSF11, TNFSF12, TNFSF13B, TNFSF15, TNK2, TNN, TNNC1, TNNI2, TNNT3, TNP1, TNR, TOB1, TOGARAM1, TOM1L1, TOMM7, TONSL, TOP1MT, TOR1AIP2, TOX2, TPD52, TPPP3, TPT1, TPX2, TRAIP, TRAPPC2L, TRAPPC6A, TRHDE, TRIB3, TRIM23, TRIM65, TRIP13, TRIR, TRPM3, TRPM8, TRPV4, TSC22D3, TSGA10, TSNARE1, TSPAN11, TSPAN13, TSPAN14, TSPAN2, TSPAN5, TSPAN6, TSTD2, TTC16, TTC34, TTC36, TTC9, TTLL9, TTYH3, TUBB2A, TUBB2B, TULP4, TUSC3, TWIST2, TXNIP, UACA, UBA52, UBALD2, UBASH3B, UBE2R2, UBXN1, UCMA, UCP2, UFSP1, UGGT2, UGP2, ULBP1, ULBP2, ULBP3, UNC13D, UNC5A, UNC5C, UPK1B, UPK3B, UPP1, UROC1, USH1C, USP2, USP6NL, UXT, VAT1L, VEPH1, VIM, VIPR1, VLDLR, VMO1, VNN2, VPS13A, VPS51, VSIG1, VSTM4, VSTM5, VSX1, VWA1, VWC2, VWCE, WDR13, WDR5B, WDR86, WDR93, WFDC1, WFDC3, WFIKKN1, WFIKKN2, WIF1, WNT16, WNT4, WNT7B, WNT9A, XDH, XKR8, XYLT1, YDJC, YIPF7, YJEFN3, YPEL1, ZBED6, ZBTB16, ZBTB18, ZBTB3, ZC3H12A, ZC3HAV1L, ZDBF2, ZDHHC12, ZDHHC20, ZDHHC21, ZFAND5, ZFP3, ZFP36, ZFP36L2, ZFR2, ZIC1, ZIC4, ZMYM2, ZNF107, ZNF14, ZNF185, ZNF2, ZNF223, ZNF273, ZNF277, ZNF280B, ZNF296, ZNF30, ZNF33B, ZNF365, ZNF367, ZNF385A, ZNF391, ZNF423, ZNF442, ZNF449, ZNF469, ZNF480, ZNF487, ZNF524, ZNF541, ZNF555, ZNF580, ZNF667, ZNF680, ZNF703, ZNF704, ZNF711, ZNF718, ZNF763, ZNF771, ZNF816-ZNF321P, ZNF827, ZNF835, ZNF843, ZNF93, ZNF99, ZSCAN31, ZSWIM3, ZSWIM5, ZYX
